Source: Rummagene, which extracts columns of genes from supplementary tables. Genes are given as human symbols even where the study used another organism, and not in the table's order.

Genes (5): C4A, C6, C5, C3, C2
Column: srep34640.nxml--Compartment_No
Caption: the diversity of bacterial communities determined by the Shannon-Wiener index (H’) is shown in **Table 5**  Shannon-Wiener index of bacterial communities in different reactors at stage IIR1C1C2C3C4C5C6

Paper: PMC5052610
